Paper: PMC5830406
Gene lists read by software from the paper's tables and supplementary files (Rummagene). Names were converted to human gene symbols, whatever the organism studied; row order is not kept.

Column: 41467_2018_3265_MOESM6_ESM.xlsx-Supplementary_Data_3d-Unnamed_1
Caption: of SCAT7 affected major signaling pathways and vital biological processes (Fig. 6a-c; Supplementary Data **3**)  Supplementary Data 3
Genes (233): CCDC88B THUMPD1 KCND1 ECE2 SHANK1 PTX3 CMBL MOB1A SMARCA5 C12orf60 SNX29 TMEM134 MCUR1 CALCRL SEC61B SLC11A1 PPP2R1B NKPD1 IRF8 RPS17 ITGA1 PI3 GBX2 PLEKHA8 PPP1R12B SYNJ1 ZMAT3 RNF224 MFAP3 DCUN1D1 SEMA7A NRP2 SERINC2 RB1CC1 CCP110 SFN ERN2 NMB HS6ST2 ARVCF TENT5B NOL7 CHGA EID1 ARHGAP28 HYCC2 MFSD2A LONRF1 SLCO2A1 VPS4A YES1 MPC2 EDEM3 PKHD1 MAL2 TNFSF10 KNL1 HPD MAPK8 HINT2 EPB41L4A NRARP SESN3 ATAD3A TMEM167A ZFP36 SACK1G GALNT9 PAFAH1B2 MAFF PADI3 LEPROT DSC2 MOB1B CCDC6 S1PR3 CMTM4 LRRK2 RNF167 TRAK2 CKAP2 CILK1 CPLANE1 LHFPL6 PGAP1 PITHD1 FOS MMS22L TMEM158 GUK1 ACAT2 PHTF2 SLC35D2 TBCEL NEDD4 COX4I1 MPZ ROR1 EGR1 DCP2 MGAT4A ITGB6 SYNE1 STARD3NL MNS1 EGR2 SLC30A4 CEP290 GNPTAB SLC9A1 GOLGA4 OSBPL8 CFAP70 SLCO4C1 DIXDC1 KIF20B EEA1 RGS20 CDK6 SLC30A7 ALG9 LRRCC1 PDHX KITLG DUSP5 FBXO2 SBK3 FOSB ESCO2 ANKRD34B ACTR2 TRIB3 ENTPD2 TNFRSF19 TRAPPC13 PMVK ABCA5 LYN TGFA GCC2 RNF125 TP53INP1 LSR THEMIS2 PCDHAC2 KCNMB4 HEG1 LNPEP IL1RN ZNF367 EPHB3 JPH1 UBR3 NR1D2 SAR1B PRTG TLL1 NECAB2 EIF4EBP2 HSD17B10 PPIP5K2 DDI2 ACOX2 HUNK TRIAP1 SAA1 PANX2 CUL4B RARRES2 SHMT2 TNKS2 ETV4 PHGDH BEX3 SLC25A16 TEX15 FARSA MATN3 SPRYD3 GPRC5C SLC30A9 PIK3C2A ADAMTS15 KANK3 B4GALT3 RAB9A RSAD2 TMC6 CEBPB P2RY11 FKTN RDX CA2 PDK1 KLC2 BNIP2 NOTCH3 TMEM184A SLC44A5 SLPI GREB1L FZD8 ARFGEF1 CENPI PRKAR2A ERBIN MMGT1 PLEKHB1 MTMR2 TXNDC16 CNTN4 TRHDE TGM3 UBXN7 DNAJC10 XDH FGFR2 SHH ACKR3 CCDC88A METTL27 AP4E1 MASP2 RIF1 TGFB2 NEK1 CLOCK FOSL1 WNK4 BLTP3A CACNA1A MIF4GD SP6

Column: 41467_2018_3265_MOESM6_ESM.xlsx-Supplementary_Data_3f-Unnamed_1
Caption: of SCAT7 affected major signaling pathways and vital biological processes (Fig. 6a-c; Supplementary Data **3**)  Supplementary Data 3
Genes (1703): PC EMP2 QRICH2 SERPINB1 SAMD12 KAZN IGSF9 TIPE1 RAET1G GIP RHOBTB1 APOL1 MYOF LRRC32 RASL10B ZNF136 TGM2 RAPH1 SLAMF7 EPHX4 CNTNAP1 ZNF845 NR1H3 TLE6 C16orf95 MAFA RIMS4 CCNE1 CYB5B STS EPS8L3 YPEL2 STAMBPL1 GSDMD DHX34 DRD1 SLFN5 INSYN2A ANKS4B MAP6D1 BACH2 MEGF9 MYPN SHROOM2 ZG16B FKBP10 AGR2 CAMK2N2 GLI2 AGAP2 COL17A1 SACK1A DNAAF1 SHC4 TDRD12 PADI3 NTS ZNF544 FHOD3 ZNF583 FGFR2 EGLN3 MYH15 ZNF283 SFMBT2 GREB1 GBP2 GLIPR1 BTG2 ABTB1 LPCAT3 CHL1 JUP CTSO RGS14 ITGAX DKK3 TNFRSF1A NEURL1 HEG1 CHSY3 ZNF713 CA5B GFRA1 PBX4 BCL2A1 RNF182 NEXN SOD2 MYRF WNK2 EVA1C GLP2R LFNG AQP7 MINDY4 ONECUT2 STEAP2 TFPI DNAJB4 CLDN7 IL32 MYCL PNRC1 NHERF4 WNT10B RPH3A CCDC69 PID1 TIMP3 ANXA13 ANP32E CFH VMAC CACNG6 SCD DYSF NOTUM ZFYVE28 ARL4D LMNTD2 GPR179 HOXD9 RAB40B ADGRG2 PTGR2 RAB40A MUC5B HOOK1 NKD1 IGFN1 NECTIN4 VAV1 MT2A RRM2 ADGRG5 CXCL8 SERPINA1 C14orf132 MAP2 GUCY1A2 SMIM1 CD83 CDH19 BMP7 ZYX ATP2A3 SLC5A10 FSTL4 AXIN2 MTMR11 KRT86 CHRD AKAP5 ABCB5 POLR3G IGF2 UGT1A6 PTPRB TEX19 HTRA3 ADH6 CLIP2 VAV3 LRP4 ACE LDLRAD2 RHOV CSF1 SYNGR4 ERBB3 B3GNT3 TUBB2A PROX2 FFAR4 ZNF420 CNTNAP2 PKIA CPE TJP3 DEPTOR CTTNBP2 FBXL7 DOCK11 CAMK2D RNF125 RELL2 TTC4 LYPD1 PRR5L TBX1 MDM2 MAN2A1 IL1RAP TRPM6 PRKCG CBFA2T3 FGG C10orf90 LAMC2 GPR37L1 SHROOM1 SUN2 ZNF124 ROPN1L METRNL DNAJC12 SH3RF3 KCNH1 NOSTRIN CEBPD MACROD1 DNAJA4 ZNF92 EXOSC5 EYA2 PCSK6 GPX1 NPL NT5E PRDM6 TF SORCS2 ZNF502 GPR108 FBXL16 ZNF611 BCHE FRAT1 HID1 VSTM4 CRACDL CILP2 CFI GDPD5 YPEL1 PCYOX1L CAPS OXTR MGAT3 FEZ1 CFHR3 EPOR PIP5KL1 ABCC3 ODAD1 PLPP1 SELENBP1 FRMD4A STAT6 SEC61A2 FAAH2 GLCE CRISPLD2 CADM3 CLDN2 PIEZO2 ARHGDIG IRF1 PROSER2 TMPRSS9 ESPNL FRY PACSIN1 TGM3 KCNT2 SPTBN2 HHIPL2 SLC2A4 DIO3 PDGFRL CHRNA10 HSP90AA1 FRRS1L MMP14 DMBX1 ABCC8 RAB39B STOX1 MTNR1A ITGB5 SLC12A5 GPNMB ARID5B FGFR4 PPP1R14D HIF1A MMP7 BCKDHA HBP1 PROS1 RASSF5 AK4 PDLIM3 CD72 ZFR2 CDON HSPA4L ALPK2 COL6A1 TMTC2 ZNF548 ZNF608 PELI2 FGD3 PTGS2 LRIF1 ZNF304 MFSD6 UNC13A SLC7A5 RAB17 ENTPD2 RGMA GBP3 CXCL5 NICN1 SMOC1 PPM1E MAMSTR CEACAM6 GPC6 MARK1 PDGFC TMEM178B NFIL3 SOCS2 RCHY1 NPHS1 SPINT2 BICC1 TFAP2E XBP1 ANO9 SPDEF NAGLU SLC44A2 ARHGAP26 PRODH HSPH1 PCDHAC2 HSPA2 NDRG2 MTRR TMEM178A OCEL1 ADAM22 ABCG1 SLC12A8 DSC2 GREM2 TLE4 TNS3 SACS CREB3L1 ZFY CTDSP2 NDRG4 GPR162 ZNF605 NREP ZHX1 SYN1 TRIM22 MAOA C2CD4C ZNF566 GABRQ TRIM46 PLCB1 DNM2 COQ8A PTPRK SAMD9L FBRSL1 PEAR1 ROGDI CIMAP1B STON2 ARRB1 SMPDL3B CYP2S1 TCP11L2 A4GALT ZNF418 PPFIA4 MADCAM1 SULT1C2 ZNF10 LCN12 NBEAL2 EXOC3L4 DSEL CD99L2 HDAC5 SLC23A2 VSIG10L UNC5D TMEM169 C1QTNF12 NRXN3 APBB1IP MBOAT1 SPOCK1 MYH14 MAP3K12 GK PIK3R3 SFN DHCR24 SNX10 PLEKHH1 SELE PDLIM7 KRT4 NUDT12 C1orf21 C1R TG STEAP3 CALCOCO1 GPR3 ZNF530 RHPN2 PODXL2 FABP5 BEST1 CTSS NFKBIZ IL6ST ST6GALNAC1 ZNF570 ZNF431 ZCWPW1 TPBGL RBFOX3 IFNLR1 ARAP3 EPHX1 CYP1B1 HSD17B11 FST CCDC138 ASL ARHGEF16 ADAMTS8 H2BC15 ASS1 AGT GRAMD1A KCNQ1 CBARP BSN LXN CST1 PRR22 BCAM RNF212 LHX6 GGT1 ZNF134 CXCL1 TNS2 AOC3 OVGP1 SLC67A1 FAM110C ZNF469 ALDH2 TMCO6 SPINT1 ZBTB32 SUV39H2 RAPGEF5 COL11A1 RNF43 MMP28 SPTAN1 ARHGEF40 PPARA ZMAT4 RADIL ARHGAP18 ST3GAL6 CHRNB2 CCDC184 TIMP4 FCGBP DLG4 ZDHHC11B EIF3CL APOH NCMAP RAP1GAP2 MRC2 HAPLN3 PLA2G4A POU2AF3 SPHK1 ATP1B1 COL5A1 GPR135 KLB IL11 RNF145 MCF2L PTCH2 IRAK2 SLC10A4 ADGRL2 ADAMTS10 DMRTA2 SEPTIN1 MSX1 ZNF569 TAS2R14 CHORDC1 EDN2 ZNF280B ACOX2 CTSF CA14 LHFPL2 FAM117A DOK3 SLC51B IGFBP5 ATF3 SOWAHB FAM222A UBAP1L WNT4 CCL2 KSR2 PGM2L1 UNC5CL ITGAL CAST KIRREL2 TMEM179 ITIH2 PRIMA1 ZBTB42 GPR156 NPBWR1 DRC12 TRAPPC6A HOXB2 USP9Y ADGRL1 ARHGAP31 RUNDC3A KYAT1 ASPM MCCC1 ZNF45 BATF2 CTXN1 RAB37 SELENOW PLCXD3 TUBA4A CRLF1 SHC2 NAV3 C1QTNF1 GAL FHIT PRSS27 FUZ IL1B CDKN1A CCR10 TMEM266 BAIAP3 DNAH5 SFRP5 FAM81A SRSF12 KLHL13 F2RL2 KIAA1549L NYNRIN GFAP NR1H4 GLRX RPS6KL1 HGFAC HOXD10 TAGLN MUC13 KCNV1 THSD4 EFEMP2 SLFNL1 TNFSF14 ALDH3A2 FES PRTN3 ZNF587B THY1 CPLX2 NATD1 ITGB6 SOX17 PLEKHB1 SOX7 PLEKHS1 RFTN1 BMF PLXNC1 SMARCD3 UBA7 SNRPN MN1 ZNF470 ID4 LIN7A ELMO1 DHRS3 NDRG1 HSD3B7 CLDN10 CDK5R1 SESN1 CARMIL2 SCMH1 SPX AGTR1 KIF12 GSTA2 RGPD8 ZNF596 SYT17 CDH17 CYB5A NHERF2 SHH NR4A3 KCNK5 C1RL FAM20A GHDC MARCHF4 LPIN2 ATG16L2 SLC39A11 ZNF107 TKT BRINP1 KCND1 PDLIM1 FGL1 SLC26A9 TBC1D2 SPDYA UBE2L6 KBTBD11 KCNJ11 CPA4 DNER NPIPB11 CCDC88C CHST13 ELANE LTBR HABP2 KLC4 ST8SIA1 TASOR2 PLEK2 STING1 CCBE1 CPT1A LY6K EPPK1 PRSS12 ACSL5 RDH10 ST6GALNAC3 SCNN1A ADD3 PTPRU CYP3A5 CNNM2 TUSC1 AMT CITED4 MYO7B FLG PCDH9 PHLDA2 MSANTD1 LRIG1 FGF18 ELF3 TPD52L1 SGSM1 ZNF582 CNTN1 BMP8A TMEM47 KCNQ2 PARM1 LCA5L PTPRH SLC26A2 RASSF4 SPEF1 COL12A1 ZNF594 ZNF772 EFNA1 PRKAR2B ITGB2 HHIP TTLL6 GREB1L BCL2L15 TENM4 TP53I11 MYBL1 RDH5 N4BP3 LRP5 HSD11B1L C4BPA IGFBP3 STEAP1 TLX2 CRYM CORO2B C2orf72 FBXO32 TNFSF10 WWTR1 IGFBP1 GPRASP1 LAD1 F7 CDK18 PKDCC KLHL4 SNTB1 BEND6 ODC1 CDH1 MUC1 NRIP3 PRSS16 DCAF4L1 PNMA3 OBSCN MYLK ERLN PDE5A DHPS SLC25A42 HP1BP3 RALGAPA2 ZNF195 GRB14 DKK1 TNNT1 DDIT4L GRB7 ADCY1 CCDC88B CHGB DLC1 HSF2BP TMEM106A ACKR3 SESN3 TCN1 MLEC EIF3C CFAP70 PI3 FURIN KLF9 KCNB1 NKX2-5 EHBP1 IFRD1 FILIP1 PDE4C ANKRD61 TBXAS1 SMIM14 PCK2 ENC1 GAREM2 ZNF585B TBX2 CP TRIM73 MXD3 ZNF506 TP53INP2 FN1 SH3RF2 CACNA1I ROBO1 CREB3L4 RINL AQP3 CLDND2 ASGR1 LGALS4 SLC52A1 SREBF1 RAP1GAP DEGS2 HSD11B1 G0S2 GPM6B IFNGR1 SPATA17 C1QL1 IL6 TMEM92 USH1C EDARADD ABI3BP ZFPM1 NPTX1 FHL2 PHYHIP ING4 PRKCQ CARNS1 HAS2 ANKRD63 KDM5D SVEP1 TM4SF5 FYN TLR1 MZB1 GNG7 CAPN5 RBP4 ADRA1D EXO5 UNC13D SHLD1 MMD MPHOSPH6 IFITM3 DERL3 VGF RAET1E MB DENND1C ZNF547 SLC29A4 TMEM37 PLBD1 HOXD3 GNRH1 ADAMTS7 NOX1 OSGIN1 SELL KCNG1 LRRC75B SOCS3 GLYCTK CCDC62 UTY ERCC6 SLC43A1 PLIN1 CXCL2 OPN1SW MYO18A CHD5 NKAIN4 IFITM2 APOL3 CPN1 ZNF780B LAMB2 ATOSB VAX1 SERPINE1 KCNJ6 EPHA4 PDZK1IP1 TNS1 RNF130 HIBADH PMEL PCDHB5 DHTKD1 NEK10 HSPG2 CBX7 MT1X C1S PTGDS FMN1 ZNF132 CDH4 EFNB3 INHBE AFAP1L2 TPCN1 FAS MCU KLK14 SYNDIG1 INSYN2B FGA SLC22A11 PCDH1 SRPX VTCN1 NLGN4Y TSGA10 ANKRD1 LTBP4 SPATA32 DDX3Y OGDHL CPPED1 SLC22A31 ITGA1 ZNF233 ANGPTL4 GPR141 SIPA1L2 GADD45G FCMR WDR86 KCNK3 TPPP PALM3 IRF2BP2 HMX1 SLC5A9 BCL6 LDB3 KRT222 NPIPB6 NCALD ADAMTSL3 FMO5 LONRF2 TNFAIP3 CLTRN GRIK5 KLF13 SERINC5 MSLN ZNF680 ARSL RORC MAGEA6 MYEOV PCBP3 FUT1 CCDC181 ATXN1 SERPINE2 SALL1 P2RY2 INTS6L FBLL1 ZNF254 BMP4 MGLL FBXO2 PRKCH LHX8 ZNF239 AGFG2 SHANK3 CFAP46 DENND11 CDYL2 ARSG TREX2 HSD17B14 ACTL8 KLHL35 KANK3 TNFAIP2 ANK1 CRELD1 PTP4A3 MUC2 NCF2 EML2 LMX1B MCC RHBDD2 RNASE4 SYNGR3 C1orf115 CARMIL3 ID3 RASL11A CHGA APOBEC3B PLD6 ATP1A3 ZNF814 NECAB2 SLC4A8 ABCC4 SLC6A17 CFAP90 SBK3 STRA6 BKGD ABLIM2 SETBP1 SUCLG2 VCAN CLMP ZNF229 PHEX KCNMB4 SLC16A3 SCNN1B UPK1A PIM1 FRMD4B ZNF260 NYAP1 ZNF268 SAMD9 TMEM97 SERPINA10 RPS4Y1 TESC CBS MEX3D ZSCAN18 ZNRF3 KCNE3 FOXD4 SLC7A2 ABCA8 RAB39A TTC39B NTRK3 CD82 ZUP1 TSPAN7 VASH2 KISS1R GRIN2C ZNF329 LDLRAD4 BPIFB1 H1-10 FBN1 SLPI CXXC4 GGT5 GNG4 EFR3B ADAMTS9 TST MEGF11 HSD17B6 GPCPD1 HLF RYR3 ATP8B1 PLXNA4 EFNB1 LDHD IFITM1 FAM86B1 ALDH6A1 TP63 ZNF75A LGR6 TSKU ZNF467 INA NMNAT2 THBS3 NABP1 ENHO CCNG2 PAQR9 GBX2 CAMK1D SBK2 TACR1 TMEM158 RASGRP2 DYNC1H1 CEACAM7 CREB3L3 ANO1 ZC3H12A SMTN NID2 SYTL5 FOSL1 CORO2A SULT1A1 TNFRSF12A SUSD2 EPHB3 PAG1 FOXO4 PTK2B KNG1 FOXC1 KLK1 CACNA2D2 LHPP TCF21 MLXIPL B4GALNT4 KHDRBS3 SDK2 CLDN4 GALNT16 PTPRN PLD1 NPR1 LMTK3 MASP2 YPEL3 ANG NBR1 ABAT RASD2 CLHC1 LBP MPP1 DHRS4L2 RASSF9 PLAAT4 ACHE CA9 ETV4 JPH3 SLC22A17 CD14 DNAJC22 MAF WNT6 GJB1 PLD5 RASGRP1 PBLD CTDSPL PRSS3 IRX2 IL1A DOCK8 BMP2 BST2 KBTBD8 DRD4 PLCH2 ALDOC MAPK15 ACSM3 ZNF423 RAB3D XDH TTYH1 FOXD4L1 TRIM29 QPCT SNAI3 SEPTIN4 LHX9 KAZALD1 HMCN1 IFIT1 ETFB CERS1 HBEGF PAN2 SYT7 SOX13 PRODH2 ADGRB2 ZNF285 LIMS2 MFSD2A LSAMP SORT1 PIANP SLC23A1 NRG2 GLUL CEACAM1 UPK1B MATN3 GCNA SP140L AP3B2 TNIP1 CORO1A AOC2 ADGRF3 SLC8A2 GPX2 RFPL2 ST8SIA4 TTC39A NTN1 NIBAN3 LLGL2 ZNF551 ZNF688 TSPAN1 SHISAL1 ZNF395 PLEKHG4B CACNA1D S1PR5 VWA1 GAA GPR27 UBE2D4 AKR1C1 ADRB1 CA11 MAP3K8 TLE2 MARCKS SYNC VWA5A CDA WIPI1 CFAP251 SPTSSA DENND2C GRAMD4 ITGA7 PRR15 MEF2B TMEM45A PHACTR1 FOS JAK3 C3 LRP10 PON3 CHST3 TRIML2 SOWAHC ZNF850 SCN3B CSTPP1 NNMT MTMR9 SLC16A11 C14orf93 TESK2 BARX1 ATAD3B CDC25A LHB CDKN1B HOGA1 FOXA3 GRIK2 F13B PPP1R13L ZNF549 ADH4 TCHH CPT1C CCNP DOCK2 CLDN11 ENO2 CYP26A1 SCG2 LARGE2 FOXN3 HSF4 CHN2 PDK2 DACT2 ST6GALNAC4 SYT6 PLA1A IL15RA FERMT1 ZNF675 MOK CCDC33 TM4SF20 PLIN4 SERPINA6 BCAS1 HES7 THBD ADAMTS6 WTIP SH2D2A EFNB2 GASK1B RAB20 SH3PXD2A VIL1 SPOCK2 RSPH14 ZNF585A GJA3 FRMD6 DIO2 XKRX ADGRV1 COL4A5 GIPR COL3A1 RAB26 CCDC159 CREB5 SEMA3F CLEC4E IGIP MYCN APLP1 CUTA SEMA4B RARRES1 CPD SPDL1 OSMR ZNF140 SOX8 TYMP MAT1A ADSS1 CCL20 DNAH7 RGL1 B3GNT7 CX3CL1 THRA ZNF141 SCARA5 HMOX1 DEPP1 DPYSL4 ZMYND8 FAM110B KIF21B TRPC6 LOX RAB27A H1-0 ENTPD8 TSPAN18 EFNA5 KCNS3 BCL3 YOD1 SIDT1 EREG ZNF721 CYP4F12 ANPEP FER1L6 ZNF708 FBLN1 PODXL PAQR8 CDH16 ZNF550 SCML2 HS3ST1 C5 ENTPD7 PDE2A GALNT4 APOL6 ZNF274 PPP1R3C HGD COXFA4L3 KCNF1 TRO ZNF841 PTTG1IP NEU4 SLC22A23 CIDEC GNB4 FOXC2 LSMEM1 PNKD MAN1C1 ANXA4 PLA2G4C CA12 ASB16 PTGS1 MYO15B GNPTG ITGB3 ZNF714 GPX3 GRHL1 TCN2 NFE2 MROH6 GREM1 ABTB3 SCTR LGALS8 FGB CXCL3 DPF1 ZNF280C EBI3 CACNG7 ACSL4 AHSG SERPINA5 DAPK2 DPEP1 MYO1A STK38L ARHGEF3 CERS4 RFTN2 HCN4 YBX2 MAOB ZNF773 SLC1A2 ZNF490 NLRC4 MICALL2 ALKBH8 NR2F1 GRIN2B CES1 CDH6 KIF1A APBB3 HMGB3 KLF2 SH3BP2 GXYLT1 ARRB2 TUBB3 DLG3 KIAA0040 PLA2G6 HFE PHOSPHO1 NKAIN1 P2RX6 SLC25A21 ITGA4 SLC6A12 ST6GAL1 PTCH1 DHRS13 GLI1 ZNF43 AVIL PRICKLE1 PPL ICAM1 ZNF630 TMEM205 ZNF121 SSTR5 CARD9 ARRDC4 IL1R2 CFHR1 LGMN CAMK2N1 SBSN SP5 ARSB PECR CAT FBXO4 MTUS1 PMEPA1 SLC6A15 CREG2 ZNF616 PTPRF ABCG2 OTUD7A RCOR2 PLEKHH2 EHF TMSB4Y ZNF461 SLCO1B1 LGALS3BP ZNF571 PLEKHA4 ZNF266 CTSD MXD1 CBLN2 SYK SERHL2 GDPD3 DPP4 RGS9 BOC IGSF1 KCNK1 HNF4A CIMIP2C ARSI TDO2 LRMDA THSD7A ATF5 LINGO1 SEMA7A IQSEC2 HILPDA PRG4 F2 CPLX1 ABCA1 ZNF426 KCNJ12 ROR2 CFD CACFD1 GLMN ASIC2 RGS2 FGF12 BIRC7 GSC BAIAP2 RNF128 PSD4 CCDC169 OPHN1 OCLN CD44 MCMDC2 TMT1A EPB41L4A C9orf152 LCN2 GDA ARHGEF10L GRIN1 DNMT3B PNMA2 CEND1 PCDH7 ST8SIA2 UBE2QL1 TNFSF15 ISG20 BNIP3L HR LOC102724197 SLC12A2 PAPSS2 ZDHHC22 VWCE CLTCL1 WDR54 CHST15 FLNC CAMK2B ENPP1 CNTNAP3 DBP QPRT RGCC ANXA9 ZNF485 NTNG2 TPK1 BDKRB2 DTX1 TLCD2 EIF1AY TAS2R5 SPTLC3 AMBP SULT2B1 GOLT1A EDNRA SPNS2 SLC27A2 GLB1L BEGAIN ABCC6 GAL3ST1 FGFR3 CSF3 TNS4 UNC5C NRG4 ZFP82 PTPRCAP MROH2A MT1F NPY4R SLC2A12 MXI1 PCDHGB4 P2RY1 NKD2 LRGUK A1CF UBALD2 SUSD5 SPRY1 CD99 SLITRK6 SLC45A1 SLC25A34 SAT1 GABBR2 PDK1 RNFT1 TPPP3 ZNF607 SPTBN5 SDIM1 LRG1 GAS2L2 IQGAP2 CD302 BHLHE41 SLC2A3 MERTK CARHSP1 CTSB IL1R1 TOX TMEM171 PDE11A CLMN ZNF529 TMPRSS3 PRR15L ZNF671 WIPF3 SALL2 PPP2R1B HEXB CCDC85B SLC7A7 CCDC154 CCN5 PLEC SLC16A14 IGSF11 DAPK1 AUH PBXIP1 GCNT1 NRXN2 NEB EBF4 MUC5AC TXNIP MSS51 SAMD5 ZBED6 KIRREL3 MAP3K1 NT5DC3 KLHL24 KIAA0825 COL4A3 GRK6 PGD CXADR PON1 TUFT1 CNTNAP3B NEURL1B CD274 PLAAT3 SYTL1 NIPAL1 CCNJ DNAAF4 ZNF678 SERTAD4 SOCS1 TECTA ZNF670 NIPAL3

Column: 41467_2018_3265_MOESM6_ESM.xlsx-Supplementary_Data_3i-EXPERIMENT_1
Caption: of SCAT7 affected major signaling pathways and vital biological processes (Fig. 6a-c; Supplementary Data **3**)  Supplementary Data 3
Genes (270): FLOT1 MYH14 GPATCH4 RPL22 ERH RRP9 KIDINS220 WDR46 NKAP C1orf35 POLR1F NKTR RBM17 GAPDH HSPA9 BBX RPS2 H2AJ MAP1B SART1 CAPN2 DHX9 DKC1 VDAC1 FLOT2 DDX23 RFC1 AATF MRPL15 U2SURP GFPT1 GPATCH1 RPL38 RIOK1 RPL18A DHRS2 FBL CLTC RBMX GSN HNRNPH1 RPS8 RPS6 AP3S1 HSP90B1 HNRNPK MYL9 TAF5 FGB HNRNPM CAV1 HSPA1A HNRNPC TECPR1 HSPA5 ACTR2 HNRNPF PNN SYF2 CHERP SREK1 BPTF RAI14 NOP58 CCN1 RPS10 BICRAL CWF19L2 RPS16 AP3D1 TFPI2 SF3A1 ILF2 MYH9 HNRNPH3 PRPF8 CD2BP2 SNRNP40 CIRSR SKP1 SLC25A6 HSPE1 HPX DNTTIP2 RNASE4 RNPS1 MYL1 ARPC2 RPL23 RBBP6 POLR1E CFB KLHDC4 REPS1 WDR83 POLR1G HNRNPA2B1 DDX21 PPIH TUBA1B ABCF1 EFTUD2 SF3B1 TAF2 RBM39 SAFB SRRM1 HNRNPA1 RPL18 HNRNPL DHX15 RPS25 CAP1 POLR2H NAT10 HSPB1 EIF4A3 RPS23 CAVIN1 BANF1 RPS17 HADHB ARPC4 SF3B2 TUBB4B HUWE1 PRPF6 THOC6 TAF6 SNRNP200 VIM SRRM2 SARNP H3-3B SF3A3 TAF1A ZC3H11A RABL6 H2AZ2 ACTA1 HNRNPA3 MYL12A PRDX1 RBBP4 ZBTB1 PRPF40A SNU13 NT5E FUS TCOF1 RPL37A PUF60 RUVBL1 RPS21 CCDC80 ARGLU1 MTDH SMARCD1 ELOF1 WDR1 RPL10A PRMT5 EIF1AX ATAD3A RPL3 LYAR AP2M1 RSBN1 RPL23A RPS15A NUCLEOLIN HSP90AA1 RCC2 KRT18 RPS27A RPS3 RSRC1 RPL21 POLR1C NAPSA SMU1 LRRC59 SMC3 FAM120A TNC RBFA BRD9 TMPO PDE6H AHNAK NEXN YBX1 H2BC15 SRPK1 H1-6 RPS3A CFL1 SLC25A5 LUC7L2 TMA16 HNRNPA0 TAF8 TUBA1C NPM1 LGALS1 LTV1 ALDOA PABPN1 SON UMOD RBBP7 RPS19 HADHA PPIG ADD3 NOP56 ACTB ACIN1 TPM1 RPL35A CHTOP PHF6 SRSF11 PKM PRPF31 PCBP1 LRRFIP1 FGG H4C1 TOP1 WDR77 PSMC3 CORO1C MYH10 FN1 TGFBI NRG1 PRP4K ARL6IP4 CTTN GNB2 SRSF7 PRPF3 TUBB DYNC2I2 RAB11FIP5 SFPQ HSPD1 XRCC5 C18orf63 CAVIN3 FAU HSP90AB1 PPIA USP16 HSPA8 GTPBP4 THOC1 ZCCHC17 RSBN1L FGA TAF4 CALM1 NONO DDX41 MYL6 ARF3 HNRNPU DDX39B EIF5B

Column: 41467_2018_3265_MOESM6_ESM.xlsx-Supplementary_Data_3i-EXPERIMENT_2
Caption: of SCAT7 affected major signaling pathways and vital biological processes (Fig. 6a-c; Supplementary Data **3**)  Supplementary Data 3
Genes (172): PUF60 PRPF3 UMOD BICRAL HSPD1 KLHDC4 SF3B1 EIF4A3 PRPF31 AP2M1 EIF5AL1 SMC3 TOP1 REPS1 CWF19L2 NAT10 NUCLEOLIN PPIG NOP58 RBBP7 RPS25 TUBA1C DDX39B EFTUD2 NOP56 HNRNPA2B1 RAI14 HNRNPC RPS17 RPS11 MYL9 MYH9 RPL22 TUBA1B RBBP6 RPS16 SF3B2 HADHA SON HSPE1 RPS8 SART1 FAM120A ACIN1 C18orf63 HSPA5 THOC6 NKAP FAU RPL23A RBFA CFB RPL37A SF3A1 EIF5B GTPBP4 RPL11 HNRNPH1 VIM POLR1F RIOK1 ZCCHC17 DHRS2 HNRNPA3 HPX MYL1 SREK1 RPL18 FGA BUD13 HSPA8 RPS3 SFPQ ACTA1 VDAC1 RPL38 U2SURP ABCF1 MYH14 GAPDH RPS27A RSBN1 SLC25A5 ALDOA RPL35A DDX41 TNC RPS18 H3-3B MYH10 ARL6IP4 GPATCH1 HSPA1A POLR1E PRPF6 FBL ARGLU1 CAP1 TUBB4B ARPC2 FGB RPL23 HSPA9 ERH USP16 RBM39 H4C1 ACTB RABL6 PRPF40A HSPB1 HSP90AA1 YBX1 HNRNPL DHX15 RNASE4 TGFBI AP3D1 SF3A3 WDR1 LYAR KIDINS220 PRPF19 RPS2 SRRM2 ZNF532 MYL12A TCOF1 HNRNPH3 PRMT5 GPATCH4 RPS10 LGALS1 SMARCC1 MYL6 PRP4K DDX23 CLTC TUBB EIF1AX PDE6H LTV1 H2AJ H2BC15 HNRNPA1 BRD9 HNRNPK XRCC5 AHNAK PRDX1 PABPN1 MTDH C1orf35 FGG HSP90AB1 TAF6 HADHB SNRNP40 BANF1 CFL1 TECPR1 WDR77 RPS23 CAV1 TPM1 RSBN1L SRSF11 WDR83 H2AZ2 CAVIN1 CALM1 SNRNP200

Column: 41467_2018_3265_MOESM6_ESM.xlsx-Supplementary_Data_3i-COMMON_PROTEINS
Caption: of SCAT7 affected major signaling pathways and vital biological processes (Fig. 6a-c; Supplementary Data **3**)  Supplementary Data 3
Genes (96): TGFBI NKAP PRP4K DDX41 ARPC2 U2SURP NUCLEOLIN RBFA CALM1 CFL1 CAVIN1 DHX15 SFPQ THOC6 LTV1 LGALS1 CLTC ARGLU1 FAM120A RBM39 RSBN1L RPS27A SRSF11 SON HSPA5 WDR1 HNRNPC HSPA9 HADHA RPS2 RPS10 HNRNPA1 TNC SF3B1 PABPN1 RPS16 UMOD HNRNPA2B1 SMC3 SNRNP40 HNRNPH1 REPS1 LYAR ACIN1 FGB EFTUD2 PRDX1 KLHDC4 POLR1F KIDINS220 MTDH AHNAK PRPF3 YBX1 HSPB1 SLC25A5 BRD9 VDAC1 WDR83 SNRNP200 BICRAL WDR77 GPATCH4 RBBP7 HSP90AA1 POLR1E PRMT5 HNRNPK CWF19L2 AP3D1 C18orf63 SF3A1 RBBP6 RPS25 CFB CAV1 XRCC5 ERH TOP1 RPL22 BANF1 TECPR1 NAT10 MYL1 RABL6 USP16 MYL9 H2AZ2 HADHB PRPF31 HNRNPL SF3A3 NOP56 HNRNPA3 SART1 HNRNPH3

Column: 41467_2018_3265_MOESM8_ESM.xlsx-Sheet1-Details_of_the_antibodies_used
Caption: used along with their catalog number and dilutions used is provided as Supplementary Data **5**  Supplementary Data 5
Genes (9): FGFR4 RB1 GAPDH FGFR3 FGFR2 CCND1 CDK4 AKT1 YBX1
